Source: Rummagene, which extracts columns of genes from supplementary tables. Genes are given as human symbols even where the study used another organism, and not in the table's order.

Genes (5): ST6GALNAC4, MAPK8IP1, ATP8A2, INSM1, MAPK8IP2
Column: NIHMS1712457-supplement-Supplementary_Material.docx-0-FIGO_stage_at_diagnosis
Caption: the safety analysis set; 12 of these patients were evaluable for efficacy by RECIST (**Fig. S1**)

Paper: PMC8336424
